Paper: PMC10958000 (part 3 of 3)
Source: Rummagene, which extracts columns of genes from supplementary tables. Genes are given as human symbols even where the study used another organism, and not in the table's order.

Column: 41598_2024_57327_MOESM2_ESM.xlsx-Table_S3-Unnamed_9
Genes (1910): SENP7, GANAB, PGBD4, ING5, LRCH3, CD4, PNN, ZBTB11, SIVA1, ZNFX1, SLC25A6, WDTC1, AKAP1, APAF1, PAIP2B, SGK1, NCDN, ALKBH2, TOR1AIP1, PARP4, TIMCC, MPV17L2, EIF4A2, P4HTM, TRAK2, BNIPL, BANF1, DOCK3, CEPT1, RGS3, MCM5, PAOX, MAGEH1, ASNS, PPP4R2, CLK3, MLH3, AMOT, PTGER2, UFL1, DUSP10, TGFBR3, RUNX1, UBR3, PAM, IP6K2, GSKIP, PFDN5, GAS6, PCF11, FANCD2, HAPSTR1, STRADB, ACTR1A, DIXDC1, C1D, SELENOH, CC2D1B, MBTD1, LYSMD3, CES2, ZFP90, SYF2, PUS7, RPL22L1, EXTL3, SPINDOC, RTL6, WWC2, YWHAG, MTRFR, MMD, ZNF221, RPIA, DTX3L, GIMAP7, CYP1B1, DBN1, LIN54, ELK4, RPL31, IPMK, VAMP3, ATF6, PIP4K2A, DNA2, KANSL2, HDIP1, EIF2AK3, FH, CDC25B, GNPDA1, RPS6KA5, SLC6A13, DDX60L, NAA20, BBS12, ADAM8, PRKCB, DENND5A, PSME2, NUF2, STX17, TPM4, IQCB1, AP3M1, POLR3G, CTSA, NPM3, ZNF33A, SLC25A45, MEX3C, NFKBIB, IGSF9, HELLS, METTL17, ZCCHC14, RNF38, MAP1B, MAD2L1BP, AHCTF1, RPL10, TMCC1, HABP4, FAR1, TBX21, ACBD5, APOL1, AQR, NGDN, MR1, SELENOK, UCP2, MBIP, CNEP1R1, JAK2, PTPN23, PI4KB, GNL3L, METTL2A, EXOC7, TMEM9B, DCUN1D3, MAF, IDI1, MYORG, NOD2, RBM12, NCF2, CHTF8, TLR6, GBP2, MANF, RPS19BP1, LMBR1, POLR2H, DNAJC5, PSMD7, TADA2B, SF3B3, ABCA2, RBM15, RASGRP3, ITGB7, PKN2, RNF213, SNRPA, VPS13D, WDR19, DNAH11, HDAC3, FAM76B, SLC7A11, RAB8A, ZC3HC1, SMPD1, RUMY4, KCNAB2, ZUP1, NEK2, THTPA, RBM8A, OAS3, INTS7, ZFP69B, SLC35D1, INKA2, PTRHD1, LFNG, SEC16A, NAGA, ZNF682, FEM1C, MGAT5, CEP95, C16orf46, MIOS, TOP2B, CKS1B, SPRYD3, MRPL10, TIGD3, JAK1, ARAP2, IMP4, PSPH, IFI35, RPL32, DLL4, FUCA2, SAMD9L, CCR4, CCNL2, STK4, SNRPF, CD70, SLC16A5, PALB2, GGT7, CRY2, HADHA, GNAS, TIMM21, DBNL, ARV1, DUOX1, PTK2B, PRELID1, PIK3R5, CDK2AP2, RPLP0, MON2, LPGAT1, HMGB2, RAD51D, RHBDF2, MXI1, SETDB2, RCN2, PHF13, IGFBP4, GPR183, EXOSC10, ST6GAL1, EPM2AIP1, ALPK1, LTN1, MACO1, AFTPH, BCL9L, GCH1, TROAP, KAT2B, B4GALNT1, DBP, GPR19, MCRIP1, ITPRIPL2, RIDA, RPL30, KMT5C, SLC1A4, CXCR4, RPL13A, GTF3C1, ATP2B4, PECAM1, TRIM25, WDR1, TMEM230, ZNF740, DGKA, CLCN7, SULF2, ID2, ATP2A3, PHLPP2, MAN1A2, ZDHHC6, MCL1, DUSP1, PSME4, RNF169, ZBTB34, CCDC77, STN1, H3-3A, TECPR1, ANKS6, DCAF12, IL21R, TBCC, SP3, MRPL33, SASH3, RPL22, CGN, MDM2, XPR1, TMEM254, SAMD4B, MAD2L1, HSPD1, MPHOSPH10, RAB35, MDM4, ZNF37A, PFDN2, CHAC1, RBMX, SMS, MOK, MT1X, FGL2, ZFAND1, TLN1, PER2, LCP2, CCNB1IP1, SCYL2, TRPC4AP, TIMM17A, SIN3B, POLG2, ATP6V1G1, TBL1X, EIF4A1, ZCCHC3, GALNT10, BZW2, EPG5, DNAJB4, INPP4B, CBX6, GOLGA5, MAGOH, AP1G1, CHCHD3, OTUD3, MAOA, TAF6, PIP5K1B, SNIP1, SLF2, RPL6, ARHGEF11, ZNF468, TWF1, TOMM40, WASL, ILRUN, ZNF436, PDCL3, RALBP1, ZMPSTE24, ST3GAL2, SNX16, TMBIM6, NACA, ZBED4, RPL7, IFNAR2, PRR14, SNRPA1, PPP1R2, LNX2, AIP, ARL5B, FOS, MEF2D, UBE2T, ZNF880, JUN, CTSZ, RAB6B, UBA7, ENSA, DNAJB1, HSPA8, LY96, ZNF480, LAMP1, RASA1, MLANA, NUP54, MYLIP, MFSD6, GRHL1, KDM2A, AURKA, TOR1A, ME2, DOCK10, TEX2, TGIF1, CTDSP1, PLXNC1, JADE2, PLEKHA8, ZBTB44, ZBTB10, SLTM, EPS8, PTTG1, UBE2C, ZNF234, NAA10, FIP1L1, RPL35A, NEU3, ZFP36, MINDY1, HSF2, MRRF, CTSW, CSTPP1, RHOB, YTHDF1, EDC3, RNF113A, FUT4, EIF2AK2, IFITM2, RPS16, UBTF, TBPL1, CYTH1, CLPX, LPP, ADGRE5, CYP2R1, RAVER2, LRIF1, TMA7, CBLN3, PRPF6, CAST, NLN, ZNF292, DYNLL1, IL12RB1, CUL3, HSPA2, UBXN7, FLNA, COL6A1, PCNX1, ARHGAP18, TIMD4, MCUR1, NDUFB10, FCHSD1, SAV1, ZSCAN18, LACC1, PEPD, IKBKE, EML5, PRRT3, RAD50, AAGAB, MRPL11, ABCB1, TRIM44, TMTC3, AMD1, CABLES2, TRPM7, TMEM183A, SLC31A1, HSF1, SAMD1, RALB, STX1A, SLC35E1, HSDL1, TSC22D2, ANXA1, CHD4, HMGXB3, PRKDC, ACSS1, PIK3CD, ATG2B, FASTKD5, HOMER1, TRIB1, FAM78A, HAPLN3, RPL10A, RPS11, CPEB4, PPP2R1B, CCDC80, RAD23A, PANX1, CDYL, TUFM, CAND1, SLFN11, YRDC, ABCC10, BAZ1A, SMCR8, GTF3A, NPRL2, LAMTOR2, C6orf89, TRAF1, CCDC51, ERAP1, ANKRA2, DGKH, WDHD1, CDC42BPA, WTAP, PARP9, GTPBP2, ZNF655, C16orf54, KLF13, SOCS2, PTMA, POMGNT1, TRIM38, RAI1, UCK2, PARP14, METTL25B, MAPK1, TM9SF2, ARFGEF1, CD59, NOSIP, GBP4, LYST, IFNG, STOML2, PHF23, RFC5, HNRNPAB, EXOC2, DNM3, FMNL1, SDHB, COL1A1, ELAVL1, P2RX7, RANBP1, ARID1B, HEATR5B, LANCL1, MASTL, RPL18A, SLC25A33, TAOK2, ACTR3, TBKBP1, RAB38, SLC26A4, CHLSN, ICAM1, TRIM56, GRPEL1, UBL3, CD80, ACSL4, ARL14EP, POC1A, MYH9, MXD1, LIAS, RELB, ABHD13, NEMP1, TIMMDC1, THOC5, SLCO3A1, INTS6, CTTNBP2NL, PSAP, PSMC3IP, DARS2, WDFY1, TOMM20, RRP8, GPN3, H2BC21, STAT6, PNP, LMAN2L, SPN, DAZAP1, SLC37A1, EIF2A, GRB10, WASHC5, POLE, G3BP1, SMC2, ETV5, NECTIN3, VCP, CDC40, GEMIN5, ATP6V1D, IFIT5, MYOM1, CLASP2, UBP1, SCML4, ANKRD9, B3GNT2, ADCY7, CEP70, GXYLT1, SLC35E2B, CAT, SLAMF7, ZKSCAN2, IFIH1, MPHOSPH6, DENND2D, TOB1, ENDOD1, RBM22, RPL35, NT5C3A, LMNB2, MTA1, DNAJC27, ZDHHC14, JMJD6, C9orf78, DGUOK, GMNN, MPRIP, ZNF45, USPL1, STMN3, KIF1B, HMGA1, TDRKH, CAAP1, SRGAP2B, THAP2, GOLT1B, ADRM1, RABGGTB, MCEE, DYRK4, RPL8, SLC51A, RPS23, EMILIN2, MED28, MACIR, CCPG1, YPEL1, SAP30, PGAM1, AOPEP, MRGBP, NFYB, ZNF207, MTERF2, HOMER2, CIP2A, TMPPE, CDKN1B, H3C12, CCN1, SLC1A5, NMI, EXOSC8, HNRNPA1L3, RIPOR2, RPL23, IKZF5, ZBTB2, APH1A, CNNM4, NUB1, CCDC12, CLSTN3, ANO10, ATP5MC3, GCSH, ZSCAN31, HMMR, ERRFI1, NBPF9, RBM7, BCL2, PLSCR1, LNP1, TCAF2, SNX11, CDKN2AIP, GEMIN4, SMG5, NCKAP1L, PNRC1, CRYZ, DNAJB12, CDK19, POLE3, RPS3A, OGT, FNBP4, ZBTB38, UBE3B, METTL5, EIF3I, FIGNL1, YJU2B, ZNF718, ZBTB18, SYS1, ID3, APOBEC3C, ZFP36L2, EML4, MTLN, GZMB, NUDT16, APOL3, KIF1A, BAZ2B, ANK3, ITPRID2, CLK1, SLC9A7, CASP1, HIF1AN, CRYBG3, UHMK1, SELPLG, HCFC2, GBP1, EFTUD2, EGR3, ELP5, DPM1, UBB, EAF2, PPP1R14B, ANP32B, TSPAN17, SAMD9, METAP2, DAPP1, FYB1, AREL1, CRTAP, CHMP1B, PLAC8, CSRNP2, KMT2E, NXF1, XCL2, NUCB2, LTBP4, SIK2, RPL24, ACSF3, NCAPD3, RBM4B, AGPAT3, RFTN1, PTAFR, DOCK6, MTA2, STAT1, NUDT3, LDHB, CYBC1, BOLA3, CASP8AP2, SDCBP, CYLD, ITM2C, CES4A, LY75, MED13, DYNC1I2, EBNA1BP2, SNRNP25, TRUB1, MYO1G, PPIH, PHF20, MTURN, ATF3, BCAT1, PRKX, RCN1, SETX, TXNIP, RPL27A, ZNF587, ZNF92, GDF11, AP2B1, NFATC2IP, ERMN, SMARCC2, ALG10, RPS15, LRP10, CTSC, GPR132, ZNF675, ADD3, DCAF15, SMIM20, PIP5K1A, CTPS2, FAM217B, PCYT1A, DHFR2, PPM1G, TMEM131, WDR45B, GNPTAB, NOB1, NEXN, CCND2, STARD7, ARHGEF6, VEGFA, SPTBN1, TECR, LYRM7, DRC9, KDM5B, ASF1A, RPS7, RNF166, PPP2CB, WDR76, H2AC8, FBXO48, WDFY3, GGCT, PLCL1, CYB5R1, ARID5A, IARS1, AIRIM, ZNF550, NIPAL3, EPSTI1, KLHL6, PIH1D1, CAMLG, TRMT1, PHF10, RBM17, BAG2, ZNF132, APRT, HSP90AB1, BRD10, CRKL, SLC7A1, SP140L, ARRDC3, SLC25A36, ZNF174, ZMYM4, RNF167, PMS1, PLCB3, CCDC57, SS18L1, MRC1, FAAH2, TPST1, ACSL5, IPO9, UGGT1, SP100, RPS14, BRPF1, NIBAN1, ADISSP, DOCK8, SAMHD1, MACF1, ELOF1, GOLM2, ARHGAP26, RPS2, PKM, AP1M1, PDE4A, PARP15, ARHGEF7, POLR1D, RMND5A, TPD52L2, WDR12, MYBL1, ATAD3A, NCK1, IER5, CALCOCO2, NDUFC1, INCENP, UBASH3B, RPS6KA2, NAGK, CCAR1, AKAP12, H1-0, MRTFA, ACP2, DIP2B, TCFL5, COTL1, BCL10, DIS3L2, LCP1, NT5C2, ZNF611, WARS2, POFUT1, ST8SIA4, MAP4K4, ZNF226, RCOR1, CBS, YY1, CHFR, GALM, ITK, AHSA1, CAMK1D, KLHL24, USP11, PDCD5, COPA, IPCEF1, TLE1, RPL26, HEMK1, RGS2, TULP3, ADM, ANXA11, GOLGA8A, TICAM1, CDK8, PPP1R15A, TGFB1, RPL41, SYVN1, RBMS1, TTC32, RRM2, ENTPD1, NCOA3, INF2, THAP4, PLS1, FTSJ1, GLS, HNRNPH2, TSC22D3, CENPV, ELMO1, TSHZ1, ARHGAP45, CAPN1, SH2B3, SMG8, RLF, PHB2, ZMIZ2, TIMM13, GAB2, RSRC2, UTRN, THUMPD1, PIGN, AXIN1, ZNF75A, CMTM6, CTDSP2, NECTIN1, MTX2, TTC14, SNU13, ZNF133, SLA, APOL2, ZNF460, NDUFS3, PLEKHG1, TP53I11, DENND4A, RGS16, TRANK1, MRPL52, VPS26A, MMGT1, PEX26, PLAGL2, PIK3CG, C1QTNF6, CHAMP1, GORASP2, PCBP3, FLNB, NKRF, LRRC34, RFX5, CHCHD6, GIMAP5, SNRNP48, LPIN2, NAA16, TXLNA, CDK11B, TFAP4, BOLA1, CPEB2, TCP11L1, NRBF2, SKP2, HSPE1, TMEM67, ZNF333, RHEB, MIF4GD, GLG1, SAFB2, PHF11, ZNF445, OSBP2, BEND3, NUDT2, ANXA5, ATP6V0A1, SNX19, FRS2, TMEM209, TNFRSF12A, PSPC1, IL6R, GALNS, FAM111B, UBE2G1, TBCCD1, CCDC59, YEATS4, NOTCH2, RPL34, ACAD9, CLTC, SZT2, ING1, RSRP1, CNOT8, VOPP1, HMG20B, DDIT3, LIG1, EPB41, IL18R1, TRIP10, SGSH, HYOU1, TARDBP, MSL2, SPG11, MX2, TIGD1, SNAPC1, FOXP1, OPTN, VSIG10L, ZMYND19, CCDC121, HLCS, STAG2, TSPYL1, KCNA2, PDIA5, GRK3, ZNF33B, EMB, ITCH, TAF1A, MT1E, CASP10, VASH1, KDM7A, DCTN6, CTDSPL2, UBA6, IKBIP, TMOD3, C5orf34, CHPF2, ZMYM5, NCBP1, MKLN1, SLC25A28, MYO5A, MAML2, HDGFL3, FIS1, THEM6, HAUS6, SPAG7, RPL37A, ANKRD44, CACYBP, ARSG, DEDD2, RPL37, GZMM, IGF2R, RAB15, MED30, PSMC5, TMEM127, KIF21B, HEXIM1, PYCR2, HEBP2, PITPNM1, DNAJB9, PELO, CNOT6L, SNRPG, MAPKAP1, PIGV, RPS24, FRMD4B, TNFSF4, HNRNPA1, RBMXL1, CDCP1, CCDC74B, DHX9, SYNJ2, ZNF664, ARHGEF12, ARHGAP30, TIGD2, WBP4, RMP64, NAA40, SNAPC3, TNFRSF11A, ATG4C, HCLS1, CHCHD4, BNIP3, SEL1L3, TENT4B, TANC1, CNBP, BRCA1, IPO8, CFLAR, FBXO5, C3orf52, CDCA8, MRPL24, DCTN1, SLC38A5, PARP12, SORL1, EVL, CIAO2B, VMP1, MYO1D, RPS13, HMBS, RPL26L1, DCLRE1B, IL15, STAT2, ZBTB35, SYNE3, TP53INP1, CKS2, RPL27, FERMT2, AKAP11, SLC39A8, CTNS, PAIP2, ZNG1B, ADAR, ERCC6, MET, GFI1, IRF4, PRMT1, DAPK1, AKTIP, NOAZFP, ZNF589, CDKN2D, SLC35B3, MINDY2, RBCK1, PABPC4, EEF1B2, BICD2, SYNE2, SNRPD1, PTDSS1, ING2, PSMD10, SLFN5, DIAPH3, AP3M2, ANKRD46, CDKN1A, TMEM128, HIPK2, HNRNPR, ITGAL, TKT, EXOC5, DBF4, SRSF10, ATAD2, DUSP7, POLD2, ZC3H6, NRIP3, DMAP1, CIMIP2A, NAA50, CHD1, WIPF1, VGLL4, ITGA2, ATOSB, HDAC8, LPXN, MICALL1, SGCB, KYAT3, KIF18B, RBFA, INPP4A, ABHD15, JUNB, CLPB, CCDC14, LYAR, ASXL1, TSPYL2, SDAD1, HNRNPC, TACC3, SNX33, APMAP, PNPT1, MFSD12, F2R, RSBN1, GRAP2, RPS6KC1, TMEM140, IGSF9B, USE1, ADPRH, FKBP15, WWC3, KLHL28, GBP5, CWC15, PPIL2, INTS8, CHMP7, ANKRD28, ZBTB48, CREG1, MTIF2, SLC35F3, STK35, ZNF814, MAN2B2, TBC1D1, PITHD1, SCARB2, OAS1, PNMA1, COX6A1, IQCE, RASSF5, CEP72, DESI1, GGA2, TMEM154, CELF1, EXOC3, H1-4, PBX3, TBC1D16, ZFAND2A, PREPL, IRF1, CCDC71, RNF144A, CASD1, IDS, UBC, N4BP2, MRPS34, EIF1B, ARF3, ACSL1, HERC5, CPLANE1, HES1, SMNDC1, TEAD4, RNF149, SUN2, VPS41, ANKRD36, PINX1, CD226, TMF1, FBXL12, SYNPO2, ATL3, DIAPH1, MICAL3, H6PD, PLVAP, BCL2L1, CTC1, ATG13, PPIB, ZNF354B, FOXRED2, SCAF4, SNRPE, LPCAT4, ZBTB1, TATDN3, TNFAIP8, KNL1, ERMP1, TNFSF10, LRRC58, CISH, HNRNPH3, AFG2A, GPD2, TTYH3, INTS1, ABCD2, ARFRP1, CORO6, WDR7, RPS6KA4, KIAA1671, MED26, TRAF3IP3, NR4A1, EIF2AK1, GRWD1, E2F4, APIP, MRPS10, PGGHG, PAICS, PNKP, IMPDH2, CLK4, HBEGF, FBXO30, TCP1, RPS6, RUNX3, AZIN1, RPL21, SPPL2A, POLL, RPL19, CCDC127, DNAJC25, OTUD1, CSKMT, ITPR2, KCTD10, MRPL40, RBM38, TGDS, TMEM63A, COMMD5, CANT1, BSN, RPS21, HUWE1, MARS2, CCNG2, DNASE2, ZBTB43, NLRC3, TNFRSF10A, WDR47, FAM76A, STK38, SYT11, TAC3, SLC7A5, HGSNAT, TOE1, ENOSF1, CMTM4, TFRC, DESI2, SETD3, VDAC1, APOBEC3D, PCLO, ANTXR2, SEC61A1, PLEKHF2, TTN, CETN3, OTUD6B, SELL, SEC22B, CRY1, SPTY2D1, AGAP2, UBE2L6, HIRIP3, CD84, ITSN2, IL2, ACVR1C, RECQL4, AVIL, ACRBP, ITGA6, KAT2A, FGD3, PCMT1, C12orf60, PRDM15, RAB5A, POLR1A, FMNL3, RUMY2, XAF1, KHNYN, BST2, METTL4, NDUFV2, ATP1B3, FAM117A, AKAP17A, KIAA1614, TRAPPC6B, TIMM44, PER1, MED24, MRC2, PATL1, DDX17, XPNPEP1, CARM1, SLC35A4, APBB2, GZF1, CSRP1, SNX20, SOCS3, CIB1, SEC13, WARS1, IL10RA, HPSE, PGM3, CDK5R1, SGPL1, BTG3, RNF125, FAM219A, CHMP4B, SLFN12L, VANGL1, GATC, CDR2, RASAL3, SPAG16, IRX5, ACTB, NSA2, H1-2, C1QBP, SRSF7, SEC31B, CDCA5, ENKD1, LAMP2, ODC1, TMEM268, KLHL22, ZNF213, PROB1, PANK1, CREBL2, ADNP, CEACAM1, BCL7B, AGO1, RPSA, CALCOCO1, TUT1, ARHGAP31, HTATSF1, ARAP1, TBC1D2B, AKNA, U2AF2, MAP1A, CD109, NEDD9, ZMAT3, GAPDH, ZNF841, CENPA, DHCR24, ALDH1L2, CD320, PODXL2, TRIP12, SLC38A10, TRAF5, NOP16, SLC25A5, AMMECR1L, PPIL1, TBC1D22B, KLF4, CYFIP2, IMMT, FBXO33, KIDINS220, P2RX4, QKI, SACS, RP9, EIF4E3, POLA2, TGOLN2, RESF1, MAP2K5, IVD, MRPS33, CMSS1, ARHGAP25, KLF7, ATP5MK, TOPORS, KLF10, RAB11FIP1, SDR42E1, HTT, YWHAH, MOV10, PRDM1, LRRC42, SAXO6, ZNF496, MAP3K14, USP21, GRK2, TRIM21, NPM1, ORC6, PPM1D, XRN1, EHD1, SSRP1, STAT3, L3MBTL2, MRPS26, UQCC2, MYDGF, ANKRD42, BAG3, KCMF1, BTN3A3, ITGB1, EIF4EBP2, SENP5, KLHL15, PABIR1, SH3PXD2A, JAK3, RNF121, TRIM59, ZC3H12A, MRPL18, LNPEP, STAC3, COG8, TMED4, SFT2D2, APOBEC3F, G0S2, KLHDC7B, NCK2, CDK16, SMAD7, IL4R, NXPE3, UAP1, XPO5, TMEM250, FAM120AOS, PGPEP1, ABCA5, RAB5B, MEGF9, WDR53, SMIM13, EIF5A, ATP1B1, PAN3, WDR6, TRAF7, RECQL5, MBNL2, DEK, CDK6, ZNF302, RIF1, ACTR2, PRKAB2, CEBPG, PLK3, VIM, DKC1, MPZL2, PUS3, MSI2, CAMSAP2, MED17, RGS1, HSPA6, OSBPL11, RNF4, YJU2, SNRPD2, TREML2, FANCI, ODF2, TMEM106A, SNX5, ZBED8L, SLC27A4, LARS1, KRTCAP3, ZNF674, BICDL1, PIK3CB, XKR8, GALE, ABHD2, HMBOX1, ZNF574, PIGA, RNF216, FSD1L, CHRAC1, NFIL3, GKAP1, DTD1, DNAJC2, CRTAM, HACD4, KIAA0040, UBR4, OLAH, EPN1, PSMD1, PDE3B, GEN1, ACLY, PHGDH, RPL14, BTF3, MED7, ZNF74, RSAD1, PLAAT4, ITGB1BP2, MCMBP, RBM19, CCL17, NBPF1, CDK5RAP3, TRAP1, MAVS, PARP10, ZNF562, MRPL2, RBBP6, TMEM236, ZNF417, REPS1, SF1, C1orf116, ERLIN1, SETD9, PLCB2, RABEPK, UMPS, MICU1, MAGT1, ELK3, H3C8, NT5DC2, PRMT2IP, VHL, P4HA1, EXOSC5, FSAF1, ARMC8, XBP1, MFSD1, TLK1, RGCC, NEK9, DMXL2, CCNE1, KLHL35, LTO1, DIPK2A, C1GALT1C1, APOL6, NDUFAF4, RPUSD2, SIAH2, SLC6A9, NRAS, RPTOR, MAN1B1, CCDC137, RNF8, MGME1, CUL1, MORC2, GADD45B, GOLGA8B, RC3H1, TRAPPC2L, NUDC, MYH3, RPS10, RBP5, CARMIL3, FAM111A, NXT1, H4C3, SERTAD3, RCAN3, OSTC, HARS1, UBXN1, EGR1, SRPK2, PRMT3, MATK, SERINC3, YBX1, MADD, RAPGEF1, RPL29, AFF1, ZNF326, SLIRP, NASP, RAB1A, NHP2, KNDC1, IRGQ, MTMR6, MRPS25, CABIN1, IDH3B, RIOK1, KPNA1, SOX12, MUL1, PHPT1, PTP4A1, SS18, SNRK, ZNF273, NUDCD2, OARD1, PURA, PPA1, RPL12, CERS4, ANKRD52, FABP5, PXN, KCTD6, NR6A1, SBDS, RUMY1, PTBP2, NOP56, TLR1, CD44, TSPAN13, ZNF425, ASCC3, KYAT1, GPR68, TMED7, TXNDC15, LUC7L, SOCS6, SPATA2L, NDRG1, AKAP13, TNFRSF1A, MEX3B, C8orf33, RUBCN, ZNF77, MYG1, MTF1, DNAJA4, LAMP3, TRIM66, GLB1L3, GBP3, PTGFRN, TMEM237, DCAF16, VPS13C, NFATC2, CAPG, PSD4, RAB3GAP1, TAF1D, KIAA1191, CD83, IQGAP1, FRRS1, ANKRD18A, LAPTM4A, YTHDF3, POLH, WDR20, GOSR2, PRRC1, SUCLG2, DOCK11, NLRC5, HNRNPH1, CASP4, DDHD1, SRM, RPL5, EEA1, DNAAF2, KCNQ5, CLEC16A, HNRNPDL, CASP8, FHDC1, B3GALT6, AOC2, AGFG2, FLOT2, USF3, MAP7D3, TTBK2, APEX1, TPMT, NIBAN2, PRKCA, TOX4, DUSP22, CD2BP2, PIGQ, WIZ, HAUS3, AARS2, SLAMF1, CENPI, TRABD2A, KIAA0232, ZNF367, STX10, CASP2, TAF7

Column: 41598_2024_57327_MOESM2_ESM.xlsx-Table_S3-Unnamed_12
Genes (216): PER1, SFXN3, JUN, SGPP2, RASGEF1B, ZNF217, RETREG1, MTERF2, CASS4, EGR1, RUNX2, DDIT4, SLC2A14, ZBTB21, RGS2, RGS3, NFE2L2, SEMA4C, NT5E, ULBP2, SEC14L3, GNG2, GCNT2, HAVCR1, GPR132, NOM1, OSER1, IGSF9B, FOS, GEM, DUSP4, SLC7A5, ARRDC2, NDEL1, AREG, TPM4, IFIT3, RNF125, NR4A2, FBXW7, CBX8, ICOS, STK17B, SMAD7, P2RY10, ITPRIP, GSPT1, RUMY2, EGR2, NEK2, FAM177A1, BTG2, CEMIP2, MLH3, IRS2, VPS37B, CFAP96, NFKB2, ANKRD37, HLF, ETF1, DUSP1, PAF1, HERC5, PTPN1, ZNF331, YPEL5, GABARAPL1, SEC14L2, FBXO43, SC5D, FURIN, CCR2, AP3M2, SKIL, SDE2, BUB1B, GPD2, PSRC1, NR4A1, STX5, CDKN1A, ZBTB4, BANP, PHF20L1, P2RY8, TSEN54, LYPD3, GIMAP8, BCL3, GNA15, MAP3K8, TNFRSF1B, HSPD1, CNOT6L, GIMAP4, SEC14L1, PDCD4, ITGA5, ABCG1, BRD1, ARL4C, BBIP1, ABCD2, USP36, SKA3, DENND3, TSPYL2, EHD4, POLR3E, PLAUR, SH2D2A, KDM6B, TMEM131L, SKI, CDCA3, NIT1, SLC14A1, AUTS2, JUND, RHOH, TRAFD1, DUSP2, ETV3, PLK1, RBM38, PPP1R16B, ELL2, NUP98, SLC2A3, DDX27, EZR, NUAK2, FOSL2, HMMR, PTP4A1, GIMAP7, SLC1A4, ARHGEF7, EEF2K, MTURN, PCED1B, DUSP5, DNAJB1, HSP90AA1, NR4A3, SCML4, TROAP, FES, AFAP1, PMEPA1, PTPN6, GALR2, MAFF, SAMD4A, COL1A1, SOCS3, CLCF1, THNSL1, IL4R, FRMD4B, HAVCR2, EOMES, SLFN11, FOSB, CREB1, SLCO4A1, NKRF, ERAP2, ECE1, JAG1, PRR14L, ESPL1, TNFRSF21, ANLN, PHLDB3, CSRNP1, MEF2D, SIK2, PDE4A, RANBP2, PLK3, FLT1, ZNF250, PRMT9, SH2D3C, MADD, CCM2, TAMALIN, TP53INP2, ADAMTS1, IQCN, CHKA, SEC23B, UAP1, CCR4, SIK1, TRAF4, BMF, B4GALT1, PRPF4, LCP2, ZPR1, PLEKHA2, CDCA2, IL21R, KIF18B, SNX9, PLEKHA3, SPOCK2, LETM2, REL, DNAJB6, SELENOK, GEN1, AVPI1

Column: 41598_2024_57327_MOESM2_ESM.xlsx-Table_S3-Unnamed_13
Genes (159): MXI1, TNS1, GBP2, TFB2M, ZBTB26, PTPN22, CD8B, BUB3, SCD, ABCA1, SCRN1, HS2ST1, SYTL2, LDLRAD4, SYNM, HOMER1, PKD1L3, MS4A1, KIF14, SMARCD2, GNPDA2, ZBTB44, MCM9, CXorf38, PIK3R1, GJB6, SULT1B1, HIF1A, OPTN, SLC35F3, KDM1B, FOXP1, B3GALNT1, ACSBG1, CD248, THRAP3, C5orf22, MVK, TUBE1, PLEC, KLF2, EMB, GLT1D1, TBC1D5, XYLT1, SIPA1L1, CPLANE2, PNRC1, LEPROTL1, ZRANB3, C11orf68, RASGRP2, SIPA1, MOCS2, TMTC2, ZEB2, BIRC2, RGL4, PABPC1, TSPAN17, ZC3H4, CD7, MBNL1, AHNAK, SLC43A3, RANBP3, CRTAP, H1-5, COQ7, CAMK4, SOCS1, POMC, GBP4, ARL17A, CEP57, CHTF8, IGSF9B, KLF4, MYO5C, CHURC1, PARVG, B4GALT6, ZNF282, LTN1, SPRED2, FECH, DCK, KRAS, AGPAT2, CDC50B, YARS1, KPNA4, S1PR1, ADRB2, APOL2, XBP1, TULP3, PDE3B, ZNF830, PRKX, ANK1, CD3D, NAPB, SOX6, PROCR, MYO18A, GPR171, ADI1, ZBTB1, FGL2, CRYBG3, FAM13A, IL16, EEIG1, AARS2, TLE2, EDC3, NFKBIZ, LCMT2, CCNL1, SMAP2, SRGN, HUWE1, SERPINE1, SPATA33, RHOQ, HFE, MAP7, JRKL, SFI1, ZBTB6, SAMD4B, NPRL2, EPOR, ERI1, IL2RA, ZNF665, MYO6, DUT, RREB1, CD96, GADD45B, RPS27, ITK, TBL1X, PRDM10, USP15, CSTF2T, LYN, NRN1, CD74, ATP6V1E1, SERAC1, GPT2, H2AC11, POGLUT3, MITD1, PTGER2, CDC45

Column: 41598_2024_57327_MOESM2_ESM.xlsx-Table_S3-Unnamed_14
Genes (24): CCL22, PDE4B, CD8A, CREM, TNFAIP3, TENT5C, TSC22D3, CD55, JUNB, LAYN, BCL6, SYAP1, JOSD1, RGS1, SYTL3, ZFP36L2, PFKFB3, ZFP36, CXCR4, BACH2, G3BP2, IL2RB, CD5, PDE4D
